Paper: PMC13601487
Source: Rummagene, which extracts columns of genes from supplementary tables. Genes are given as human symbols even where the study used another organism, and not in the table's order.

Column: 11357_2025_2044_MOESM2_ESM.xlsx-ST5-Unnamed_13; 11357_2025_2044_MOESM2_ESM.xlsx-ST6-Unnamed_11
Genes (159): ABCG8, ABHD17C, ACE, ADRB1, AGT, APOB, ARHGAP42, ARID5B, ATG13, ATG7, ATP2B1, BCL3, C1GALT1, CABCOCO1, CACNA1D, CACNB2, CCDC12, CDC123, CDK6, CDKAL1, CELSR2, CEP68, CFDP1, CKB, CLCN6, CMIP, COBLL1, CSK, CTRB2, CUX2, CYP26A1, CYTH1, DENND4C, DRC3, E2F3, EBF2, ENPEP, FAM193A, FGD5, FGF5, FTO, GCKR, GIP, GLYAT, GNB1, GUCY1A1, H3C8, HAUS6, HDAC9, HFE, HIPK2, HMGA2, HMGCR, HOXC4, HSD17B12, IGF2BP2, IGF2R, INSR, IRAK1BP1, IST1, ITPKA, JARID2, JAZF1, KANK2, KAT5, KCNH2, KCNJ11, KCNK3, KCNK5, KDF1, KDM2B, KLF14, LCORL, LDLR, LPA, LPL, LRRC10B, MACROD1, MAD1L1, MECOM, MOV10, MRAS, MTHFR, MYBPHL, MYO9B, NAA38, NAT2, NCALD, NCOA1, NDUFAF6, NECTIN2, NHLRC2, NPC1, NPEPPS, NPNT, NRIP1, NT5C2, NUP160, OR10AD1, OR5M1, PAFAH1B2, PDE3A, PDE8A, PDGFC, PEPD, PKD2L1, PLCB1, PLCE1, PLEKHA1, PLEKHG1, PLPP3, PPARG, PRDM6, PRKAG2, PRKCE, PTPN11, PTPRJ, RASIP1, RFLNA, RGS12, RPH3A, RREB1, RRP1B, RYK, SBF2, SENP2, SH2B3, SH3TC2, SLC22A1, SLC22A2, SLC22A3, SLC30A8, SLC39A8, SLC9B1, SMAD3, SMARCA4, SMARCC1, SOX6, SPI1, SPTBN5, SVEP1, SWAP70, SYN2, TBC1D19, TCF7L2, TEX14, THADA, TNKS, TSC22D2, UBN1, UMOD, UNC13D, USP38, VEGFA, WNT2B, ZNF318, ZNF831, ZPR1, ZZEF1

Column: 11357_2025_2044_MOESM2_ESM.xlsx-ST7-Unnamed_20
Genes (125): ACAD10, AGBL2, ALDH2, ANKRD31, APOB, CALCRL, CCDC71L, CD164L2, CDC123, CELSR2, CKB, CNTF, CNTROB, COL2A1, COX14, CREB3L1, CSK, CTRB2, CYB561, CYP1A2, CYP26A1, DHODH, FAM184B, FIGN, FOLH1, FUT2, GCKR, GID4, GIP, GNB1, GOSR2, GRB14, H1-2, H1-6, H1-7, H2AC4, H2BC9, H4C3, H4C8, HDAC9, HECTD4, HHEX, HMGA2, INA, INPP4B, IZUMO1, KCNJ11, KCNN2, KLF14, KPNB1, LCORL, LIPH, LPA, LPL, LRRC10B, MANBA, MARK3, MEI4, MSANTD1, MSL2, NAA25, NAT2, NHLRC2, NME9, NPR3, NUCB2, NUP160, NYAP2, OR10AD1, OR4B1, OR4C3, OR4S1, OR5B12, OR5B3, PABPC4, PLEKHA1, PLIN2, POLK, PPARG, PRDM8, PRDX5, PRELID3B, PSMC3, PTH1R, RAD51C, RAPSN, RIOK3, RRAGA, RRP1B, RSRC1, RTF1, SAXO4, SAYSD1, SCAP, SCGN, SENP2, SIK3, SLC22A2, SLC30A8, SLC39A12, SLC39A8, SMIM29, SNF8, SPI1, SPINK8, SSPN, SYN2, SYT14, TAMALIN, TBX3, TDRD15, TEX2, TMEM52, TRAFD1, TRIB1, TRIM51G, TRMT61A, TTBK1, UMOD, USP38, VEGFA, WASF2, WNT9B, ZNF318, ZNF652

Column: 11357_2025_2044_MOESM2_ESM.xlsx-ST7-Unnamed_21
Genes (136): ABCC10, ABCC8, ACE, ADO, ADRB1, AHDC1, ALDH2, ANKDD1B, ANO3, ARID1A, ARMS2, ATP2B1, B4GALNT2, BCL3, BRAP, BTN3A2, CACNB2, CALCRL, CALML6, CCDC12, CCDC88B, CDC25A, CDKAL1, CELF1, CERS5, CFAP74, CKB, CNNM2, COBLL1, CRYAB, CSK, CTRB1, CWF19L2, DCAF16, DENND4C, DGKZ, DMRTA1, DRG2, ELP6, EXOC6, FBXW12, FGF5, FNBP4, FUT1, GAB1, GIP, GLYAT, GPR3, GUCY1A1, GUCY2D, H1-6, H1-7, H2AC1, H2BC3, H2BC4, H3C8, HAUS6, HECTD4, HEYL, HFE, HHEX, HMGA1, HMGCR, HOXA13, HSD17B12, HSF2BP, IGF2BP1, IGF2BP2, IRAK1BP1, ITPKA, ITPR2, KAT5, KCNK3, KCNK5, LMAN1L, LPA, MAMSTR, MED30, MLF1, MRAS, NADK, NCR3LG1, NFKB1, NPEPPS, NUDT3, OR4C3, OR5B2, OR5B21, PAFAH1B2, PCCB, PCGF6, PDE3A, PDGFC, PDILT, PDXK, PECAM1, PHB1, PLG, PLPP3, PPARG, PPM1E, PSD3, PSRC1, PTPRJ, RAPSN, RGS12, RMC1, RPL6, RPRML, RREB1, RSPO3, SENP1, SENP2, SLC17A2, SLC22A3, SLC22A7, SLC39A13, SPATA31H1, SYT7, TBKBP1, TDRD15, TFPI, TRAFD1, TRIM36, TRIM49B, TRMT61A, TSC22D2, TSEN2, TWIST1, TXNL4B, UBE2D3, USP38, XKR6, ZFP36L2, ZNF641, ZZEF1

Column: 11357_2025_2044_MOESM2_ESM.xlsx-ST7-Unnamed_22
Genes (260): ABCC8, ABCG8, ABHD17C, ACAD10, ACE, ADO, ADRB1, AGBL2, AGT, AHDC1, ALG9, ANAPC5, ANKDD1B, APOB, ARF1, ARHGAP42, ARID1A, ARL15, ATG13, ATG7, ATP2B1, ATXN1L, ATXN2, BCAS3, BCL3, BMP8A, BRAP, C1GALT1, C1orf105, CABCOCO1, CACNA1D, CACNB2, CALCRL, CARMIL1, CCDC12, CDC123, CDK6, CDKAL1, CELF1, CELSR2, CENPO, CEP68, CERT1, CFAP74, CFDP1, CHD3, CISD2, CLCN6, CMIP, CNNM2, COBLL1, CREB3L1, CSK, CYP17A1, CYTH1, DENND4C, DGKZ, DHX38, E2F3, EBF2, EFCAB13, ENPEP, FAM193A, FBN2, FERMT3, FGD5, FGF21, FGF5, FNBP4, FTO, FUT1, FUT2, GAB1, GCKR, GID4, GIP, GLYAT, GNB1, GOSR2, GUCY1A1, H2AC6, H2BC4, HAUS6, HAUS8, HECTD4, HFE, HIPK2, HMGA1, HMGA2, HMGCR, HNF1A, HOXA11, HOXA13, HOXC4, HRH1, HSD17B12, HSF2BP, IGF2BP2, IGF2R, INSR, ITPKA, IZUMO1, JARID2, JAZF1, KANK2, KCNJ11, KCNK3, KDF1, KDM2B, KPNB1, LCORL, LDLR, LMAN1L, LPA, LPL, LPXN, LRRC10B, LTK, MACROD1, MAD1L1, MAMSTR, MANBA, MARK3, MECOM, METTL15, MOV10, MRAS, MSL2, MTCH2, MTHFR, MYBPHL, MYO9B, NAA25, NAA38, NADK, NAT2, NCALD, NCAPG, NCOA1, NCR3LG1, NDUFAF1, NDUFAF6, NECTIN2, NPC1, NPEPPS, NPNT, NPR3, NRIP1, NT5C2, NUCB2, NUDC, NUP160, OBSCN, OR10AD1, OR4C5, OR4X1, OR5B12, PABPC4, PAFAH1B2, PALM2AKAP2, PCCB, PCSK7, PDE3A, PDE8A, PDGFC, PECAM1, PEPD, PFKM, PHB1, PHIP, PIGC, PKD1L3, PKD2L1, PLCB1, PLCB3, PLCE1, PLEKHA1, PLEKHG1, PLG, PLPP3, PMFBP1, POLK, PPARG, PPM1E, PPP2R3A, PRDM6, PRKAG2, PRKCE, PSMC3, PTPN11, PTPRJ, RAD51C, RAPSN, RASIP1, RMC1, RNF34, RPH3A, RPS6, RREB1, RRP1B, RSRC1, RTF1, SBF2, SENP2, SETD2, SH2B3, SH3TC2, SIDT2, SLC17A2, SLC17A3, SLC22A1, SLC22A3, SLC30A8, SLC39A13, SLC39A8, SLC9B1, SLC9B2, SMAD3, SMARCA4, SNX17, SOX6, SPEN, SPI1, SPPL3, SPTBN5, SSPN, STAG1, STIP1, SVEP1, SWAP70, SYN2, TAGLN, TBC1D19, TBKBP1, TBXAS1, TCF7L2, TEX14, TFPI, THADA, TMEM52, TOM1L2, TRIM47, TRIM51G, UBE2D3, UBE2Z, UMOD, UNC13D, USP36, USP38, VEGFB, WASF2, WNT2B, ZC3HC1, ZDHHC18, ZFPM2, ZNF318, ZNF652, ZNF831, ZPR1, ZZEF1

Column: 11357_2025_2044_MOESM2_ESM.xlsx-ST12-Supplementary_Table_S12_Significant_genes_identified_through_transcriptome_wide_association_studies
Genes (43): AKTIP, ATXN1L, C1GALT1, CAMK1D, CENPO, CEP68, CFDP1, DCAF16, DHX38, FIBP, GATAD1, GNGT2, GTF2B, ID1, IRAK1BP1, LIN54, MGA, NSUN6, NT5C2, NUCB2, NUDT5, PABPC4, PFKM, PHF13, PLA2G4B, RASD1, RERE, RPAP1, SERTAD2, SFXN2, SLC26A6, SMARCD2, SNAP47, SREBF1, SRP14, ST3GAL5, SWAP70, TMEM106B, TP53INP1, VARS2, WARS1, ZNF318, ZNF589

Column: 11357_2025_2044_MOESM2_ESM.xlsx-ST13-Unnamed_1
Genes (55): ABCF3, AIF1, ATF6B, C11orf58, C4A, CCNE2, CYP21A2, DCAF16, EHMT2, EPOP, FAIM, FAM193A, FMNL3, GAB1, GID4, GTF2B, GUCY1A1, H1-7, HAUS8, HLA-DRB1, HSPA1L, INO80, JMJD7, LRPAP1, LST1, LY6G6C, MAP4, MFN2, MGA, MYBL2, NOTCH4, NR2F6, NUCB2, OIP5, PHF13, PLOD1, PLXNB1, PRRC2A, PRRT1, PSMB9, RAB1A, RC3H2, RELA, RTF1, SAT2, SENP1, SIPA1, SKA2, SMG8, SORBS1, SOX7, STRBP, UNC13D, ZBTB17, ZNF10
